Gene lists read by software from the paper's tables and supplementary files (Rummagene). Names were converted to human gene symbols, whatever the organism studied; row order is not kept.

Genes (22): CCL17, CCL2, CCL20, CCL4, CCL5, CCL8, CCR1, CCR10, CCR5, CX3CL1, CXCL1, CXCL10, CXCL13, CXCL5, IL10, IL15, IL1A, IL2, MIF, SPP1, TNF, VEGFA
Column: v1.xml-Table_1-Gene_symbols

Paper: PMC5916038
